Gene lists read by software from the paper's tables and supplementary files (Rummagene). Names were converted to human gene symbols, whatever the organism studied; row order is not kept.

Genes (12): ARID5B BDNF IRS1 IRS2 LEPR MC4R NEGR1 PCSK1 POMC SEC16B SH2B1 SIM1
Column: 41598_2025_89823_MOESM2_ESM.xlsx-SuppT2-Unnamed_1; 41598_2025_89823_MOESM2_ESM.xlsx-SuppT2-Unnamed_2; 41598_2025_89823_MOESM2_ESM.xlsx-SuppT3-Unnamed_1; 41598_2025_89823_MOESM2_ESM.xlsx-SuppT3-Unnamed_2

Genes (8): ARID5B BDNF IRS1 IRS2 LEPR PCSK1 POMC SIM1
Column: 41598_2025_89823_MOESM2_ESM.xlsx-SuppT9-Unnamed_1

Genes (7): IRS1 IRS2 MC4R NEGR1 PCSK1 POMC SEC16B
Column: 41598_2025_89823_MOESM2_ESM.xlsx-SuppT13-Supplementary_Table_13_Overview_of_CRISPR_Cas9_single_gRNAs_selected_to_target_two_zebrafish_genes_for_characterization_in_founders; 41598_2025_89823_MOESM2_ESM.xlsx-SuppT13-Unnamed_1

Genes (16): AGRP ARID5B BDNF CCKAR GHSR IRS1 IRS2 LEP LEPR MC4R NEGR1 PCSK1 POMC SEC16B SH2B1 SIM1
Column: 41598_2025_89823_MOESM2_ESM.xlsx-SuppT18-Unnamed_1; 41598_2025_89823_MOESM2_ESM.xlsx-SuppT18-Unnamed_2

Genes (15): AGRP ARID5B BDNF CCKAR GHSR IRS1 IRS2 LEP LEPR MC4R NEGR1 PCSK1 POMC SEC16B SH2B1
Column: 41598_2025_89823_MOESM2_ESM.xlsx-SuppT19-Unnamed_1

Paper: PMC11825957
